Gene lists read by software from the paper's tables and supplementary files (Rummagene). Names were converted to human gene symbols, whatever the organism studied; row order is not kept.

Genes (1030): DST PARP10 TPR MAPK8IP3 AMD1 UQCRC1 LHB POLE LIME1 IL9R FAM131C MTRF1L KPNA6 KRAS ZBTB22 SMR3A TYK2 STAU1 ZBTB38 NFS1 LENG8 MIDN PSG5 KRTAP4-8 KCNQ3 PRADC1 ARMH3 CEND1 ACP5 FNBP1L TSPAN6 AGER VCY CXCR5 CRYBB2 MEFV CCHCR1 TMEM95 LCE1A UQCRH FOXD1 CEMP1 OLFML2B DCTN2 MLLT1 ZNF77 TLE6 TTC9C SRPX OCM SERF2 C19orf25 CABP4 IRAG1 PPP1R18 TPM3 ACOT11 TEKT5 PIP4K2C CACFD1 CLDN11 BHLHA15 ITGB1 ARF1 AP3M1 DDX11 LRRC14 JADE3 DHX36 RAPGEF1 BAP1 NOL11 SH2B2 MAPKAPK3 FRMPD4 CCT7 HSD17B8 RBM4B EFEMP1 BTN2A2 STK16 ATP5PB MOS SAC3D1 ZNF71 POLR2J MT3 JCHAIN SCG3 TP73 RNPEPL1 PTCRA KIAA2013 RAVER1 ZAN PLD3 MDGA1 RCOR2 PPP1R1B SOX21 ELMOD3 MYBPC3 NPBWR1 SIGIRR IRX4 SRRM2 MRGPRE CDKN1A IRX3 UBE2N ANKDD1A KIF16B TARBP2 SPINK7 RTN3 RNF121 GIPR ABCF3 CD6 CCN1 PPP1CA MTRFR MFSD12 TMED9 CARMIL2 NYX VPS9D1 PDCD5 TACR2 LEO1 RHOF CRB3 NSD1 MACROD1 CDH7 MAN2A2 HNRNPL DAB1 TBATA TNRC6B DNAJC4 RAD17 CEP57 PTCH1 CYB561D1 GCC1 PANX3 RPL19 HSPB6 IL15RA RBM10 TRIM27 TROAP PABIR1 EIF3L USF2 KRTAP6-3 EMILIN3 SLC14A2 ADRB3 RELA STUB1 ELN CD177 VARS2 MMRN2 THAP4 NKX1-2 ZNF526 ITPKC KRTAP4-12 KRTAP2-4 ACY1 TACR1 RNF185 CRTC1 AGPAT3 MICOS13 RPS6KA3 PRB4 TOR2A GBA3 TMEM230 CSN1S1 PRC1 SERPINA6 CDX4 PRAF2 SART3 SYNGR1 GPD1 TRIM10 SUSD6 SF3A2 CHCHD5 GPX2 KCNE5 PTGR3 SNW1 KMT5A TNF PALMD SFRP2 PHOX2A BCL2L12 SLC17A7 CARD19 DNAJC1 CREM PAX9 CDKL3 LARP1 NDOR1 RACK1 BLOC1S1 ADA2 PER1 SLC16A9 RBPJ EMC9 CDCA8 KLHDC9 ERCC6L2 OSCAR DNAH1 CARD11 KLF14 SEZ6 FEV DAAM2 SETD5 ALDH3B1 TMEM234 HYOU1 CLPS MTA1 ELAVL1 KIR2DL2 RACGAP1 GALNT10 EMC1 SMARCC2 KRT76 ASB4 FBXO46 DEFB129 CPA4 IL12RB1 EPS15 WBP2 MYBPC2 RPL3L DNHD1 SPPL2B TMEM63B FOXC2 NEU4 LBH MYEOV PPIA PACSIN2 TNNI1 BCL2 SNU13 HDAC4 HNRNPUL1 CLCN6 OR6K2 UBE2K TEAD3 NIBAN2 ZNF416 SLU7 SCGB3A2 SMYD4 SLX9 NAB2 RPS27 JUNB CD300LB NR5A1 PCGF2 BET1L RGS5 H6PD MEF2D UPK3B ZNF22 B2M SNPH ENO1 RALGDS CORT MEX3D RFX5 GTPBP2 RESF1 MMP1 ZDHHC8 FARSB CABP5 FCER1G RBMS2 DHRS7B MTFR1 CILK1 DDX56 POC1A CENPE DUSP4 IGF1R SLC26A2 KIAA0753 POLR2C SPECC1L FOXQ1 HOXA3 CZIB SYT9 DCT CHGA PHETA2 RPL3 HMGN1 RPL18 NOC4L CDH24 N4BP1 PRR29 CRYGA GPX7 PRR11 H2AC21 CPNE6 RPL37A PLA2G6 OR5V1 FAM3B FRMD1 TMEM171 TMUB1 SUPT5H MAMDC4 ARHGEF15 HIVEP3 TMEM175 MCM6 PPP3CA RHBDL1 RIPOR1 LYZL2 LY6G6F BCL7A PLPPR2 INTS14 REEP1 NEUROG1 TMEM61 PCDHB13 TIAM1 ELAC1 SLC34A3 EPHA10 CERS5 PIMREG SAP30L CIAO2A NSG2 FAM20C ADGRL2 ATF4 KCNMB4 NRM CACNB3 TNNT1 CFAP184 BCAM INO80E CMIP DPT DLAT CCDC57 SRP19 ATXN3 ZNRD2 UBXN11 FBXL17 KLRG2 ASPM BRCA1 GRIN1 MEN1 TBC1D17 AKR7L SNAPC1 TSLIG3A ADGRB1 CKAP4 BUB1 POMZP3 MYG1 CDH12 CCDC9 EIF6 SNN DDN ZNF764 SOX4 KCNJ10 UNC93B1 RNF24 CREB3L3 TIRAP CT55 GRIN2A RPL41 PSG2 PTPRE SLC16A4 GATAD2A SHC1 SEMA3G SEC23IP SPRR1B PLA2G10 DYNC1LI2 LCE1C PSMF1 DPEP3 TBL1XR1 KLHL12 QRICH1 PCMT1 TBKBP1 ZNRF1 TSPAN10 GP1BA ZBTB7A CFL2 NUP214 THRA RPL6 RPS2 MYADM ALX3 UHRF2 LCE3E CAPRIN1 SMARCAD1 KDM5C POU5F1 DNMT1 BCAS3 DENND2A OR4X2 KLK9 ETV3 SPARC DNPEP CPSF4 FIS1 C2 UPB1 LRRN2 SOWAHA UQCR11 INTS13 TMEM151A ZDHHC14 RNF4 MYO1F BNIP3L HES4 ISYNA1 SLC25A28 EIF4G1 RASD2 ABHD17A HSP90AA1 MBNL2 CLASRP ARSD ZNF579 LRRTM1 CALHM1 CLEC5A PARM1 NEK7 CYB5R3 MUSK RPL10 ZSCAN1 HBQ1 TMEM170A TRAPPC9 GFRA2 RIPK2 ARPP19 MEA1 STX16 NAAA KCNA10 PKN2 PPM1D TAOK1 GLMP DBF4B DUSP3 AHNAK2 PIF1 FBXO17 IFI6 FTL TNS1 PTMS UGT2A1 PCM1 SFXN4 NFYB CNOT6 BYSL ARL5A NKX2-8 WIPF2 SUSD2 LZTFL1 ACKR5 CHAD HAND2 DLGAP5 ELOVL1 WWC3 RORC PRELID1 OR6Y1 BEST4 PRAME NFE2L2 CENPP GPR42 LCE4A GNAS TACC2 ALPP KCTD2 MLH1 SHD RSL1D1 EDA2R TBC1D1 NDUFA10 MRGPRF NDC80 TTBK1 TAOK2 KCNK3 TRPV3 CLDN6 PEAR1 IARS1 KLC2 PIPOX PDIA5 APLN EFNB3 UBAP1 CRHR2 BRD8 CYP3A43 BCORL1 DNAJC13 SZRD1 NUDT8 MYOG SIRT2 MUC5B PRKAR1B ARSF IRAK2 ADAMTS7 CEACAM19 TUFT1 TSACC CCDC177 SAYSD1 RPLP0 SPN ADAD1 MLXIPL PRSS3 SPTBN4 RDM1 TMEM43 JOSD1 RPS12 CLDN9 ALG3 DRD4 CYP26A1 SNRPC FAM3C CIAO2B HAT1 SERPIND1 TAGLN3 D2HGDH CATSPER4 KRT4 FNTA PRX TFF1 JAK3 RPL4 ANKRD27 IRX6 MON1B AKT3 COX4I2 CPLX3 ZBTB8A TAS2R4 TYROBP NFATC4 VAC14 DHRS13 RPS10 SYT5 PRSS2 ITIH1 MAP1A MRPL34 PACRG HGS ACTB IFNL2 SCGB1A1 UBAC1 ZNF418 OR5L2 TPSG1 ZNF12 ILRUN GPR143 CTAGE4 HSPB9 HMGB1 PIGK TTLL3 UCN2 SECTM1 SLC39A14 VWF PAXX DDX23 BECN1 OR11A1 PPP6R2 ASCL5 DPF2 CLDN23 TSLIG3C TMEM38A SYNE3 PLSCR1 C18orf54 POLR2A HMOX2 DBP RAB43 BAIAP2 MIEF1 ENOX2 ACTG1 HRH2 TEAD1 FCRLB ALOXE3 BICRA LILRB4 SEMA6B TOP3A PRRC1 UBE2O ACTR3B PLPP6 HNF4A ROBO3 SLC25A47 FAM47C BBS2 RPP21 MPEG1 KCNH2 LRP10 PYGB BORA CORO2B FOXC1 LSM14A EPG5 KIF3B PRKRIP1 TINCR MBOAT7 NPC1L1 SLC22A10 ADGRF3 UBE2G2 TMEM160 RGP1 MIA2 COQ5 NCOA4 DNASE1L1 KRTAP3-1 CYBA RERG GGT1 RTBDN GZMM RNASE1 RSL24D1 FBXW4 ACP4 IFITM5 ZIM2 P2RX3 ERCC2 CCDC50 ALPG MFSD2A BAK1 APOA5 SERF1B ARMC2 CRABP2 SRC PPIAL4A H2AZ1 EVPL PROP1 NUF2 OR8U1 LCE3D CDC42SE2 MYL10 MLLT6 ZNF646 HMGB2 SEC62 A2ML1 CSDC2 EID1 TMLHE OLFML1 GOLGA7 FBLN5 LDLR ASIC2 NPAS1 GCN1 TRIM25 BBS9 OR10P1 H3-3B HIC2 OR8D2 EGFL8 LCE1D FTSJ1 OR8D1 MPP3 FFAR2 DUSP9 PDZD4 EDEM2 PYCR2 URM1 CLDND1 CRYZ HPN ADAMTS13 ALOX12 RUVBL1 MED13L ANTKMT CYP11B1 BPIFA3 ARX RASGRP4 PCLO RAMAC NDUFS7 VNN1 SPG11 SACK1H KIRREL1 PELI2 NF1 CD83 FAM50A TRAM2 NCOA5 KRTAP4-11 YWHAZ CASC3 SIN3A DCAF10 CHCHD10 FMC1 RPL30 SLC43A1 PAICS TRAK1 GSN POLDIP3 TNXB DPH2 CREB3L1 MEF2B ADGRG1 ZNF157 F13A1 ZNF784 YIPF3 ANKRD17 PBOV1 CERS2 CD82 TALDO1 TRPC4 OTX1 NCALD MYC FOXS1 PPAN MFNG ARHGAP9 PDAP1 QTMAN SEC16B C6orf47 S1PR2 FBN3 CDC34 SLC25A42 UXS1 ECT2 TTC27 SLFN5 HCN2 KLK14 NIFK SAPCD1 ANO9 OFD1 PCMTD2 HNRNPC SCAP H1-0 PHF3 VGLL2 AXL VAV2 PTCD3 ITGAM GPR45 DNAJC8 PDS5A KIAA1191 KRT31 CCL24 EPB41L4B FBRS TMEM167A FMO1 IFT22 ELAC2 SULT2A1 IRAG2 RWDD3 MAP6D1 OSER1 FAM43B PDCD1 CLDN5 LMX1A ZNF395 UQCC1 ERAL1 LTBP4 CDSN UPK2 SLCO3A1 TRIP12 RERE GNG7 RPL18A MYOM1 TNRC18 KRT81 MACIR ZKSCAN1 ADGRG5 UTP20 TH EMC6 GPR150 TIFA TYW1 C20orf141 ZFTRAF1 IL17A NSD2 MAP3K6 GJB3 KCND3 ZNF75D S1PR3 GTF3C5 EXOC3L2 KLHL28 CCL21 FAM53B MUC6 MRO KLHL18 FTH1 TMEM164 CD79A HSD17B10 ZG16 FPGS SYN1 TLE4 SNRPF GAB2 SLITRK1 AKAP9 ATF6B FOXH1 APBB1 SCN3B ATN1 PI4K2A CEP295 COL27A1 PXDN OPA3 UBR7 PKP2 FLOT1 SPATA2L GAPDH KRT38 RPL15 OTUD6A KCNH4 GM2A FGF3 ZNF587 PPP1CC EXOSC1 HMGN2 LTBP3 PRR30 ADAM33 NELFCD CACNA1B CTAGE1 FHIT CYP3A5 ARHGEF12 GAS2L3 B9D1 RPL39 PLA2G4D KLK3 TBL1X TACC1 N4BP2 MTSS2 RPS13 POLRMT LOXL3 ADIPOR2 ARRDC1 EIPR1 S100A11 OLFML3 KCNK15 FRAT2 FAM120C GRIN2D LYNX1 GHSR LRRC15 NSUN4 MINK1 PTAFR ORMDL3 FBXW11 AK8 KIZ CD8B PCBD2 PTMA SSBP3 C3orf52 ST8SIA2 DPM2 HS2ST1 THRAP3 PRNP ADGRG3 TOMM20L KNSTRN PPP2R2C WFDC10B CYP2A7 HGSNAT AHCYL1 TNFSF8 PRRG4 MTMR11 RTF2 TMEM176A GPRIN1 DUX4 RCOR1
Column: pone.0042413.s001.xls-microarray_data-GeneSymbol
Caption: of 1.5 fold change and P-values ≤0.05. The analyses identified 1,596 differentially expressed genes (**Table S1**)  Microarray data. The differential gene expression profile of the highly invasive subclone S1 and low invasive subclone S21 was identified by microarray analysis.(XLS)  Click here for additional data file

Paper: PMC3411787
